Paper: PMC11303548
Gene lists read by software from the paper's tables and supplementary files (Rummagene). Names were converted to human gene symbols, whatever the organism studied; row order is not kept.

Column: 41598_2024_Article_66782.nxml-Table_1-Borehole
Genes (13): RPS5, PSMD1, RPS27, RPS25, RPS20, RPS28, RPS21, RPS19, RPS23, RPS24, RPS26, PRB3, RPS17
